Gene lists read by software from the paper's tables and supplementary files (Rummagene). Names were converted to human gene symbols, whatever the organism studied; row order is not kept.

Genes (7): KIT, THY1, SLAMF1, CD34, PROM1, CASP3, FLT3
Column: v1.xml-Table_2-Antigen

Paper: PMC2728153
